Paper: PMC12350845
Source: Rummagene, which extracts columns of genes from supplementary tables. Genes are given as human symbols even where the study used another organism, and not in the table's order.

Column: 41598_2025_Article_13247.nxml-Table_1-No
Genes (8): ATP5PF, F10, F2, F3, F5, F7, F8, F9

Column: 41598_2025_Article_13247.nxml-Table_3-No; 41598_2025_Article_13247.nxml-Table_4-No; 41598_2025_Article_13247.nxml-Table_6-No; 41598_2025_Article_13247.nxml-Table_7-No
Genes (6): ATP5PF, F2, F3, F5, F7, F8
